Source: Rummagene, which extracts columns of genes from supplementary tables. Genes are given as human symbols even where the study used another organism, and not in the table's order.

Genes (10): TBL1Y, THBS4, PLA2G2A, MYL10, DYTN, CD1A, SLC4A10, SCUBE1, NEFH, SIX2
Column: 12885_2021_Article_8376.nxml--Gene
Caption: 11 differential expressed genes (DEGs) between the younger and older groups in CCRCC (Table **4**)  The 11 age-related differentially expressed genesNKX2–3PLA2G2ACD1ASCUBE1NEFHDYTNSIX2TBL1YMYL10SLC4A10THBS4

Paper: PMC8164798
